Paper: PMC7438100
Source: Rummagene, which extracts columns of genes from supplementary tables. Genes are given as human symbols even where the study used another organism, and not in the table's order.

Column: aay9506_Table_S6.xlsx-Sheet1-Unnamed_2
Caption: aay9506_Table_S6.xlsx
Genes (5): IFNGR2, HLA-C, IFNGR1, HLA-B, B2M

Column: aay9506_Table_S2.xlsx-D18_U_vs_T-Unnamed_1
Caption: aay9506_Table_S2.xlsx
Genes (1617): ACAT2, NLE1, MYO19, ZFYVE16, ATXN1, EPS8, FAR2, VWA3B, GNG4, RNF39, GABARAPL1, COQ8A, BIVM, NPIPA2, PSMA6, GARNL3, MOXD1, TMEM229B, CDCP1, SLC16A10, LPCAT1, LMO1, PATZ1, PHAX, NPIPA1, SERPING1, SULF2, LPGAT1, MYL12B, TJAP1, MAST2, HELZ2, SLC4A8, SMG6, NOD2, ADSL, PLEKHG1, SH2B3, GCLC, KIF21B, MANF, NOD1, GRIK3, SORD, NRXN3, CIRSR, TYMP, MST1R, NSG1, ZBTB18, CHRNB2, ARG2, IFI35, NFIX, G3BP2, LGALS9, PCDHB1, GLRX, CLEC11A, SMIM14, CNNM1, KYAT3, RASL10B, HS3ST3B1, ISG15, AGPAT3, BTN3A2, SPTBN2, NADK, CDH5, TRIM26, SOCS2, RNPS1, DDX60L, SYNPO2, GSDMD, HSPA1A, RAP1GAP2, PLGRKT, FAM216A, JADE2, NKAIN1, NPIPA8, OR52K1, NME9, CHD1L, TCAF1, CCR7, CACNA1G, RAB11FIP4, ALDH16A1, FBXL17, DHCR24, AGTPBP1, PLXNC1, EIF2AK3, ANXA2R, SLFN5, ACTR3, SNX7, SPTLC1, NRSN2, LARP4, DNER, DNAJA1, STK32C, PIAS2, TANC1, LRRC37B, RABGAP1L, TCAF2, GBP3, SPPL2A, SETX, RPL5, RNF220, IL23A, GUK1, C21orf91, PTK2B, CNTN1, TMF1, FAM241B, TFAP2A, STAT1, STAT2, TMEM121B, SPAG16, ZGRF1, FBN3, HEXA, RNF217, SHISA9, CSAG1, GNA13, ZNF613, KAZN, FAM111A, RNASEH2B, SLC16A7, HGH1, ZNF316, EFR3A, BCO1, RNF157, MPPED1, SORT1, JUP, LMO4, PJA2, PRXL2B, AAMP, TAF15, BNC2, ARRDC4, IDH1, CD33, MCF2L, SLF2, IDI1, SCNN1D, EFNA2, TMCO4, SPRY2, LGI3, ACTA2, SLC2A11, RNF125, HNF4G, ADGRA3, CXCL10, IFIT2, ALDH18A1, ELFN2, SELENOS, DYSF, ECM2, CDIPT, SYBU, RANBP1, C2, CARS1, FABP7, ETV5, TESK2, JDP2, PDE1B, NUDCD1, SPTB, TMEM179B, TP53BP1, ZNF219, MCM4, FASTKD1, ZNF266, FBXO31, DDX60, RAB10, PHETA1, GPHN, PRPF19, RAD54L, RAC3, STEAP3, ATP6AP2, POLA2, MDM4, AMOTL2, AMPH, PTCH2, IRF7, DNAJB11, SLC1A6, WASHC4, RNF19B, RBMS1, SLCO5A1, SYT11, BCL6, STARD10, C1S, LHX8, TLR3, AAGAB, FYN, LARS2, UBA7, RBFOX3, CPEB3, ABHD17C, RHBDD3, PLK2, TMEM158, AGAP6, CCNA1, LRATD1, CDHR1, TIAM1, ZNF696, YPEL1, SLC22A5, EHMT2, C3orf70, KCNN3, ACTB, CAV2, DTX3L, MKKS, LMO3, NCKIPSD, ASPNAT, AP1S3, ENDOD1, FDPS, SHKBP1, INTS10, XBP1, TTC29, KCNJ11, CCDC194, SLC35F6, PCDHAC2, SLC2A3, BCL7C, CLUH, ELAPOR2, IQSEC3, PLEKHG6, LSM7, CTIF, KLF6, LRRCC1, MON1B, NUBP2, LIG1, XRN1, TNS1, DGLUCY, NPAS3, CADM3, B4GALT4, COPG1, ORMDL3, WDR45, ANXA10, MOV10L1, NPIPA5, TRERF1, SLC12A7, RECQL4, TMEM179, CYTH3, GNB4, KCNIP4, HMGCLL1, CABIN1, PNPLA8, NDUFAF6, GFM1, ZNF878, IGDCC3, BACE1, GSE1, FJX1, LDB2, PLAAT3, ZNF136, CAPN5, TLR2, TOP3A, SEMA6A, ZNF432, ZC3H7B, EPSTI1, ABTB3, ECHDC1, JMY, MBD3, PRKAB2, ZNF24, SOCS1, RFC2, ZYX, MAT1A, ARF6, CEBPD, MED22, ALDH5A1, HSP90AB1, P3H4, IRF8, ADAMTSL4, VIPR2, DNAH9, TDRD7, TM7SF2, ARHGAP39, CABP1, CHAF1A, REX1BD, NCF2, IFI16, ZNF618, GBP2, PRIM1, ZNF692, TMBIM6, GSTK1, GBP1, HFE, BRI3, FCGR2C, CYP4V2, EXOC2, MTA1, DAZAP2, ST8SIA4, VCPIP1, EGFL6, HEXD, AK7, EIF3B, NPM3, HLA-C, PLBD1, BPHL, KCNQ5, OAS2, XAF1, MMP15, LGALS14, PPP1R12A, PLOD2, CHD5, DOC2B, A2M, IKZF4, WDR5, IL17RB, SUMF2, SP140L, RTP4, ICAM1, MSI2, DENND4A, UBD, CCNL1, DPP3, TONSL, BNIP3, DTYMK, PXT1, FECH, SEPTIN8, TNFRSF1B, GSTO1, STARD4, SAMD9L, VPS26B, PHC3, SERPINE2, C4B, VRK2, SLC37A4, TACC1, MT-ND4, ADGRF3, HNRNPH2, CCDC71L, WDR41, TLL1, PRSS12, SECTM1, UTP4, AKAP14, ZBTB8B, COX19, MED15, MTHFD1, TENT5A, UCHL1, USP42, ERP44, TMCC3, ITGA3, RBM43, SSR1, CD74, SSTR2, ATG16L2, SP110, SCARB2, RNF44, NADSYN1, RNASEL, NLGN3, ACP2, GUCA1A, WSB1, CROCC, PPP1CC, PABPC4, H2AC6, VAMP5, OS9, UBXN4, ASXL1, IFITM1, NPRL3, SLC25A25, LZTS1, CCDC15, ZNF589, CNDP2, PHYKPL, MT-ND6, UBB, RAB27A, BAZ2A, MAN2B2, RTN4, GPSM1, SEPHS2, SYNJ2BP, RIGI, POLE, CIITA, LONRF2, ILF3, STX4, ZNF701, VMP1, AKR1C2, MAGEA2B, CHGB, CCDC68, PRMT7, TTC13, SHANK2, DRAP1, NT5M, ALS2, FAM53B, LRCH2, LAP3, MRTO4, GPRIN1, KCNG1, ADAR, NBPF1, TENM2, PATL1, ANKH, TMX2, CARD16, FRMPD3, LSAMP, ELF4, NTNG2, TMEM151B, CXCL11, ANGPTL1, THBS4, TLDC2, TMEM50B, SLC44A5, RNF144B, ASCC3, SP5, SC5D, SOCS3, PLAAT4, PIP4K2C, MMS22L, CTNNBIP1, SCN9A, CMPK2, ENHO, TFAP4, SCRG1, SMG1, MVD, PARP16, GCH1, LRPPRC, BAG1, RNF31, SLC71A1, ASIC1, HECW2, IL7, PSMB3, HOPX, DDX23, ST8SIA6, HLA-G, CEP170B, PUDP, EMC9, GIMAP2, TNFSF10, MMAA, SRF, GRIN2A, IFITM3, FBXL4, NUP155, HLA-DOB, TEKT2, DDX5, USF1, GSG1L, PSMB10, CHRNA7, RMI1, UBE2L3, BMP6, HLA-F, MLKL, ST6GALNAC5, NPIPA3, AKAP12, HAPLN3, CHST1, FCGR2A, MCHR2, IGSF1, STARD8, WDFY1, TBC1D4, NFIL3, ART3, MYBPHL, SEMA7A, C1RL, CNTFR, C8orf33, VSIR, EIF2AK2, HINT3, WAS, MORC3, TLE2, TRIM17, ETV6, WSCD2, TMEFF2, BRINP3, RAPGEF4, RUNDC1, PROS1, TNK2, ZFAND3, DACT2, ZNF160, NFIC, ABLIM2, ADAM11, CXCL16, SEC61G, RGS2, N4BP2L1, NUMA1, CHRNB1, EEF1B2, ADPRS, LRRC3B, PPM1G, PPFIA3, USO1, EIF4B, AIRIM, SCYL3, HS3ST1, LENG1, G6PD, RHOU, RBM7, DNPEP, DIO2, SBNO2, WDR64, CTDSP2, TMEM145, DDR2, CIMAP1B, CXorf38, ARLN, SPTLC3, GBP6, KDM6B, MAOA, TUB, ZSWIM8, VMA21, KIF3A, ACBD7, CDH12, COQ10B, CA14, ARMH1, SLC9B2, DUSP5, ZNF620, BTN2A1, BMP8B, PHF11, TAPBP, SIGMAR1, KITLG, ADGRL1, FGF14, GDPGP1, LRRC10B, TMEM50A, WDR49, MEGF11, ARHGEF4, DERL1, HS3ST5, NLRC5, GLT8D2, MTARC1, SMPD1, IFI6, EDEM2, MPZL2, RBMXL1, FAM43B, ELMOD1, WDR12, DPY19L2, TNFRSF21, ZNF883, CKMT1A, PARP10, STEAP4, PDYN, NKX3-1, KARS1, IVD, INPP1, FAN1, SYT7, TMEM215, HPN, PUS3, GPBAR1, CALML4, RNF152, VARS1, ARRB2, CEP162, NRDC, AP3M2, PLEKHA2, PGR, GALNT2, SPG11, SLC25A26, CCDC85C, ITGAE, SLC25A30, CCL25, C5orf15, TRIM25, ATP5MC1, TINF2, SAMD4A, DNM1, ZNF616, BICRAL, ERAP1, AFAP1L2, FANCL, TLN2, IL18BP, SKP2, HLA-E, RUNX1, IFIT3, BST2, COTL1, FAM181B, FBLN5, PLSCR1, PM20D2, OPHN1, OGDHL, HELB, ERV3-1, BTN3A3, TBX21, MGAT4B, PIK3AP1, IFNAR2, ZNF566, MUC1, GBP4, SAMHD1, ELF2, CALR, DESI1, TBC1D8, MAZ, PITHD1, OR52N4, CORO1A, ITM2B, CCDC74B, DKK2, MYD88, VEZF1, PSME1, DAB2IP, CXCL9, UBA6, STUM, TNFRSF1A, NUB1, GNL1, SLC38A3, PSMB9, PLEKHJ1, LRCOL1, IMPDH1, MYO18A, DPYSL3, LONRF1, MITD1, SLC15A3, CFLAR, AK4, CSAG3, COL25A1, METTL16, RGS10, PLEKHF1, DRC4, SDC1, PSENEN, PCOLCE2, XPO7, TNC, ORMDL2, UPF3A, PML, FGD4, RDH11, SNX9, PDZRN4, ASPHD2, TMCC1, CPT1A, WBP1L, BTBD1, RCC1L, PIK3R1, MICU2, TNFAIP1, AHCY, ARPC3, OGFR, C4A, DKK3, BOD1, CRTC1, ATP10D, PRKD1, H2BC5, SLIT3, RIC3, IFI27, ASIC2, SMCHD1, CDS2, CTSF, GALNT16, NRSN1, PACS2, TRAP1, ARID3C, LTA4H, PXDC1, ANXA7, FRMD5, CHTF18, CES2, KALRN, ABCC5, ACSS1, TNFRSF14, FBXO2, SERPINI2, FAS, MGAT5B, EXOSC2, ATP10A, SH3GL3, FKBP15, ZFP36, PARP12, FARSB, ADAMTS6, MPV17L2, ELFN1, SQOR, YBX1, DACT1, CTSD, ARHGEF11, MT2A, VPS13C, RND1, ALPK2, FBXL5, USP33, SMPD4, PORCN, NTM, HLA-B, CGREF1, SPTBN1, POLA1, CALCOCO2, SLC25A22, PRUNE2, SIK1, ARAP2, ST6GAL2, CSF1, MIEN1, WDR90, DLGAP1, GNL3, CHST6, L3HYPDH, HLA-DRB1, NMI, KIF21A, HK1, USP15, NPTX1, PSMA3, IL17D, C1QTNF6, TRIM44, CC2D2A, SLC1A1, PLEKHB1, DIMT1, CCDC81, ZFP30, SH3BGRL, CYLD, DGCR6L, TBC1D32, MCL1, IRF2, NXT2, SLC6A11, CLMP, B3GALNT1, SERTAD4, STX1B, GJD2, KPTN, DAZAP1, CABLES1, IDO1, PDIA6, EPHA6, IMPDH2, DVL1, ZNF433, UCK2, NPIPA7, CDC42SE2, CMTR1, COL14A1, ENTPD1, MUC4, MX2, FDFT1, OSBPL5, PPA1, ZMYND19, PNMA5, UBR1, PANX1, KCNC3, ATG2A, MAST1, TYRO3, ITFG2, FAM151B, H3C15, TTLL12, ACSL3, LRFN1, RPS6KA6, B3GALT5, USP18, MX1, CHURC1, RAB20, MAT2B, PRLR, TEC, SOBP, PARP14, SCARB1, NPIPA9, TFCP2, RALB, WDR25, RRM2B, CHRD, ARL6IP5, PSMA5, HMGCS1, UBE4B, EDA, IPO7, SLC5A6, ARF3, DRAM1, BTN3A1, TMEM100, CTTN, UPF1, PTPN2, EPM2A, UBAP2, GCNT1, RPS6KC1, GTPBP1, SMG9, BBX, ELF1, TPD52L2, ISYNA1, CLEC18C, NOS2, NOP58, RSAD2, CSNK1G1, LUC7L, KCTD21, PRRT4, C6orf62, ZMYM3, ERP27, CASP8, SP100, GBP5, SPAG17, FGL2, JAG2, PRPH, PPP2R5A, HERC5, APOL4, P4HA1, MFSD12, USP36, COPB2, UGT8, MYO3B, TBC1D9, TOMM40, DYM, FAM86B1, ST3GAL5, JCAD, UBE2G2, MPP7, NCOA1, ABCC11, TRIM69, RAB1A, YWHAG, GUCD1, HPS3, TNFAIP2, HSP90AA1, ACKR3, C1R, NUCB1, NXPH3, PRR29, NAMPT, RCC1, QTGAL, KCTD6, CSRNP2, ALDH1A1, JAK2, GATD1, GBP7, GRM2, RPS19BP1, AHR, PSRC1, NAPA, NRIP3, FBH1, ZNF804A, SLFN11, TRIM67, DHX58, TAP1, SMARCD3, MXD4, NPTXR, MRPL12, C19orf12, NR2C1, L3MBTL4, IFIH1, NEBL, AP1S2, OLIG1, MUTYH, MBOAT1, ZC3H8, TNKS2, XPNPEP1, GADD45B, BACH2, FBP1, WHAMM, MAN2A2, HINFP, ARHGDIB, FUT8, PFAS, DRC2, GSDMB, KPNA1, CD320, FOSL2, NDUFA9, CCL2, NOS1, DPYS, ZNFX1, NPM1, TMUB2, PAK1, NAT10, NEK8, HGF, DUSP18, FBXO41, SMDT1, BATF2, ABCA2, SP140, CPNE7, PIDD1, NID2, PAPSS1, PRKX, UBFD1, APPL2, PLPP1, SERF1B, LSS, CHSY1, SERBP1, RAB43, PSMA2, TRIM14, C19orf38, TAX1BP1, NSDHL, MAT2A, IL15RA, ALPK1, MAN1B1, SAMD9, ADISSP, ANKRD13B, SGPP2, STAT3, APOL1, RNF207, RCAN2, KCNB1, PTPRB, PAQR4, NAAA, FMN1, BRF1, ZNF429, ASB7, EIF4E3, SEL1L, AIM2, TXLNA, CACNB4, MACROD1, CREBRF, PGBD5, KIAA0040, ARX, TMEM86A, PYROXD1, SLC37A1, RHBDD1, NBN, LRRC27, NCOA7, RPUSD4, MAP2K5, CISH, TBX15, FAM120B, TEF, DHX33, B4GALT2, LY6H, ZNF654, TMOD1, ENGASE, PRMT2, FBXO6, RFLNB, DPF1, TTLL4, HSD17B12, LRP3, TFRC, RSL1D1, VCAM1, CLCN7, PSME2, IGFBP7, APEX1, MAFF, IL10RB, IPO5, PCP4, TRIM8, KREMEN1, AMBRA1, NT5DC2, FYTTD1, NALF2, HSD17B7, DPH1, OSMR, TXNL4B, FBXO44, NSMF, IFI44L, ITGA9, STMN3, OAS1, UCK1, MARK1, ENPP2, SETD6, RASGRP3, FBXO17, CEBPB, TMSB10, CETP, TRIM38, POLR1E, UBR2, CLU, ACVR1B, ASB13, C1QTNF4, ST6GALNAC6, TRABD, DAPK3, SPATA7, IFIT1B, LY6E, HMOX2, HNRNPUL2, FBXL20, SEMA4B, FNDC10, PPP1R21, TAPBPL, CEACAM1, ERBIN, BLVRA, CHST2, NIPSNAP3A, APOL3, SMTNL1, SQLE, LRRC59, WARS1, TMEM255B, ZDHHC8, CHL1, RNF126, TMEM219, GABRA3, HS3ST4, TSNARE1, TMEM53, DUSP10, SERF1A, LRRTM2, APOBEC3F, CEP15, SLC25A17, ZBTB41, SGCB, ANKRD34B, HDAC3, DLL3, MSANTD2, PITPNM3, HEY1, TMEM127, AHSG, TIFA, RPUSD3, GUSB, TNPO3, AKR1B1, HS3ST3A1, KLHL17, FADS1, ANKEF1, ARHGAP22, UBE2L6, SPAG9, IL17RC, TSPAN11, EHD1, OSTM1, UNC13B, APOL6, TIMM13, ZNF581, SFMBT2, LUC7L2, ACER3, PDIA3, GFRA2, CFB, KIF19, SEMA6B, ZDHHC5, CA11, DTNBP1, TRIM21, COL26A1, ARIH1, TGM2, SHFL, GON4L, HERC6, HSP90B1, RNF19A, FERRY3, MYORG, LAMP3, CD274, INSIG1, PDE4D, DHRS13, GPLD1, BATF3, CTSS, ATXN7, LRRC45, ADAMTS10, RAB3GAP2, PITPNB, RSAD1, SLC17A8, VPS37C, MBD5, LGALS3BP, ICAM5, BCORL1, GRAMD2B, HLA-DRA, SIAE, XPA, MRPS25, FSAF1, RNF181, SIRT7, GJA5, LRFN4, TELO2, HDAC5, KSR1, APOL2, CHERP, SURF6, IKZF2, FRAT2, OPTN, RAB11FIP3, MT-ATP6, HSPA5, IRF1, BTBD10, METTL2B, APOBEC3D, KLHL42, TINCR, TRIM22, UNG, OTUD4, TRPC6, MKNK1, ACSL6, FAM162B, KIZ, PLEKHM1, PSMB2, IGSF9B, SPSB1, URM1, HEY2, OAS3, PLEKHB2, ICE1, FBXO7, METAP1, NCOR1, CFH, MAGEA2, NXPE3, CTTNBP2NL, GRIP2, CHST15, GRINA, MATR3, CSAG2, HNRNPUL1, EIF3A, SEPHS1, KIF2A, BOP1, ACSBG1, SUSD6, CFAP299, KCNC1, RGL2, LINS1, TBK1, LEPROTL1, CAD, TRIM62, AKAP1, MRPS26, SCN8A, USP25, NRN1, IRF9, CTSO, PSD, IGFLR1, TUSC3, IPO8, MKRN1, AIDA, CCDC74A, MDGA1, ADCY9, LPIN1, CFAP46, QTRT1, NALCN, SLCO4A1, SNX5, CTSH, PRRT2, CCDC177, APBA2, PARP9, HNRNPD, OTOGL, IFIT5, NLN, FMR1, OTOF, ACOX1, H1-0, PRICKLE1, LGI4, STX17, TMEM59, MMP17, SYNM, TMEM80, CASP1, TAB3, LYRM7, SLC2A14, B3GALT2, IFIT1, MRPL44, IL15, CACNG4, PLPP5, GTPBP3, TAP2, MASP2, URB1, ZBTB21, CCSAP, TRIP12, DES, ARMC6, TSPAN32, UPF3B, TBC1D2B, FAM20C, ZDHHC13, ROR2, DPP10, RGS14, ZCCHC10, KCNK5, ALK, NUCLEOLIN, BCL3, MAPRE2, RIMS4, NDST3, CKMT1B, BPGM, SELENOI, CCDC146, PDSS1, TCP11L2, PHTF1, RCN1, CDC26, LCP2, PGAM1, YPEL4, CD47, MT-ND5, DCP1A, B2M, CHPF2, H3C14, ZBTB7C, MGRN1, WDR86, ADGRB1, TPMT, SNRNP27, SERINC5, RNF115, TRIM16, ERAP2, MT-CO2, ALDH7A1, DENND11, IGSF21, CYP21A2, HSPD1, SCN1B, FICD, SPPL2B, TACC2, ISG20, PEX5, CNRIP1, MPP3, RPP25, SMG5, APH1B, SLC45A3, CCDC102B, TMEFF1, HMGCR, MSH3, MANEAL, CDC73, PIP5K1B, NBPF12, HMGN4, PSMB8, WDR1, CFAP47, KIF1A, MSMO1, KCNJ8, FERMT2, APOBEC3B, OLA1, RIMS1, LRIF1, PTGES2, TRAFD1, PATL2, PPP2R3B, TPST1, SSBP4, PRIMA1, TAF4B, ADAMTS8, IFI44, PCYT2, GRM4, EPHA10, DYNLL1, TERT, TMEM9B, HYOU1, MRAS, MAX, ZC3HAV1, COLGALT1, NEK1, ARPC5, CHMP5, PAGR1, IFNLR1, SBF2, ETV7, TTC3, ITK, MBTD1, TRIM28, RMND1, SRD5A1, MCM7, GLI1, TBC1D24, REC8, LONP2, RBCK1, KCNA5, THPO, CPSF1, TRIM5, MEF2C, RUFY4, DUSP7, SHISA5, MTIF3, ERO1B, STAMBPL1, PDE4DIP, LDLRAD3, MMP25, APOBEC3G, RIPK1, RNF213, ASAP3, KIF27, OLFML3, SCD5, HLA-A, SLC28A3, FAM13C, PSMA4, MOB3C, STS, RAB18, PRKCG, SMS, NSUN3, PREX1, TIMM10, IL6ST, FBXL14, PODNL1

Column: aay9506_Table_S2.xlsx-D30_UU_vs_UT-Gene_name
Caption: aay9506_Table_S2.xlsx
Genes (644): PARD3, WARS1, BRINP1, AVIL, PARP10, HDAC7, ST8SIA4, PKP4, RIPK1, IFNLR1, TAP1, PSMB3, CFAP74, BTN3A2, MAZ, NR3C1, DDX60L, ETV7, SLIT2, PID1, TIMELESS, NXT2, TMEM260, EPHA6, RIBC1, HERC5, HSPA1B, AK4, DKK2, CEP162, SPATS2L, NPAS3, TMEM255B, ARHGEF11, ARF3, ITK, UBA7, GBP1, SAMHD1, IL15RA, RSAD2, VWC2L, SLC16A7, WDR25, APOL4, TEX261, HPS3, ARG2, BTN2A1, GSE1, TNFRSF14, RGS14, HAPLN3, ZNF181, GFRA2, CTDSP2, CIITA, EPHX2, YPEL4, MAST2, PAPSS1, MMP25, SIPA1L2, PRKAR2A, NEGR1, HINFP, CTNNA1, BIN1, GBP5, LCP1, USP18, ST6GAL2, FERMT2, FOXP1, OR52K2, RPS6KA1, EIF2AK2, APOL3, FMR1, IRF7, SP140L, FANCL, HEXD, SOCS3, MOB3C, STX17, LZTS1, DGLUCY, SLC2A13, MAN1C1, TCAF2, IFI6, CHRM3, APOBEC3F, NFIC, TTC21B, MFHAS1, A2M, CXCL9, SNTG1, OR52K1, PTEN, CXCL11, KALRN, TBC1D32, NBN, DNAJA1, PRRT2, CDC7, PHKA2, CDH11, SERPING1, DTX3L, SBF2, ZNFX1, STAT1, RMI2, TMEM50A, UBE2L6, TNFAIP1, SLC17A4, ARHGEF26, IRF9, SCN1A, CMC2, ASXL1, EPHA5, ACP2, SYNPO2, DDX60, TC2N, WSCD2, RIGI, PLSCR1, PRUNE2, RBM7, MGRN1, FAS, HSPA8, TIMP2, BTN3A1, IFNAR1, MYO9B, ATXN7, PSMA4, PSME2, ATP10D, TNR, IFI27, DNPEP, ZCCHC2, SMC1A, CAST, PSME1, SCN7A, MRGBP, WHAMM, PLCH1, PLAAT3, GINS3, SLC7A2, SYT4, CLMP, RAB3B, EPSTI1, MX1, ZNF136, AKNA, MDGA1, PSMB10, RNASET2, RNASEL, CRISPLD1, DCLRE1C, L3MBTL4, CREBRF, NUB1, FKBP11, OPTN, STARD8, LMO4, HTATSF1, H3C14, C1orf159, CXCL10, SPRING1, REC8, PIK3CD, TPST1, TNC, RNF144B, TESK2, CDIPT, ADAR, APOL1, HNRNPF, DTNBP1, ELF2, STAMBPL1, PARP12, IL18BP, LIPT1, TMEM200C, CSDC2, PPP2R2B, UBQLNL, LRRCC1, SEMA4G, ASCC3, SEC24D, SFRP1, UNC13B, IFI44, SAMD9, RAP2B, DACT1, PRIMA1, TRIM69, SIK1, ATAD5, HSPH1, PNPT1, H3C15, BMP2, SLC15A3, ADAMTS5, DDX23, TRIM26, PRLHR, PML, GBP6, GLS, GBP4, PCDHGA10, LGALS3BP, HSP90AB1, SLFN11, ZNF613, SLC25A47, NDUFA9, NPY1R, PRRG4, STAT2, RNF115, OAS3, LAMB1, RBCK1, DAB2IP, VPS37C, LY6E, CA11, IFIT3, C19orf12, SHISA5, KLF6, SUSD6, AK3, GAS2L3, GDPGP1, PRKCB, NAMPT, RASGRP3, MXD1, PLA2G12A, LAPTM4B, INAVA, GBP2, MITD1, IFT25, DGKB, PEX5L, TAPBP, RNF213, PREX1, UBR1, CNP, TRAFD1, TRIM62, RUNX1, ADAM32, ERAP2, OGFR, WDFY1, BCL6, GPR39, BMP5, DUSP10, CSGALNACT1, IFNAR2, ELMO1, SFMBT2, ATP10A, KYAT3, CEMIP, PARP11, CXorf38, PAGR1, CCNL1, HLA-E, CDH18, HSD17B10, IL6ST, SLC24A1, IFI16, WNT4, SLC25A25, PTGER3, HLA-DOB, TEAD4, ST6GAL1, PSRC1, ZNF438, VSTM2A, ICAM1, GNB4, MRC2, ETV6, EPG5, TRHDE, TPO, NKX3-1, TACC1, YIPF1, HELZ2, FBXO6, CCDC102B, OSGIN2, SLC12A7, PRKCA, FAM111A, RBMS1, TMEM229B, C1RL, KSR1, RSAD1, ZC3H7B, CSAG1, SULT2B1, LPL, GBP3, NOD1, NTPCR, CLC, HERC6, IGSF9B, SEPHS2, RBMXL1, TRERF1, SORCS3, FMNL1, OLFM3, SELENOI, GLRX, DHX58, SMTNL1, APOBEC3D, RUFY4, SHKBP1, SOCS1, WDR12, MX2, APOL2, HELB, KHDRBS2, APOBEC3G, RTP4, SYBU, HSPA1A, VAMP5, DEK, TLN2, SP110, GFM1, KIF2A, ZC3HAV1, SAMD9L, NIPSNAP3A, TP53I11, KCTD8, PRMT2, GEN1, LTBP4, YWHAH, TAP2, BAZ2A, RNF31, SLC35F1, AGRN, VSIG10, AFF1, ZEB1, PSMB8, KCNIP4, MAL2, ADAMTS6, UPF3B, IFIT2, CSF1, FGD4, CD33, LRRC8C, C2CD2, SSBP4, OR52N4, ANXA10, DIMT1, BATF2, TARBP1, PPA1, SOX9, NUCB1, HLA-F, PMEPA1, TRIM14, SPHKAP, NR4A1, BST2, SMOC2, FERRY3, TMEFF2, SOWAHA, TMEM14A, MID1IP1, HLA-C, IFITM1, CDS1, IFIT5, TRIM25, GADD45G, CACNA1G, SP100, IL10RB, ZNF804A, TRIM5, RND1, RAB27A, ZNF367, ICE1, IFI30, BTN3A3, CAPN5, PLEKHA2, RIN3, SLC17A8, PITPNB, NRG1, GJD2, C2CD4C, SMG1, TAPBPL, ME2, FAM241B, NXPH3, CTH, KCNB1, AGTPBP1, PACSIN1, CD74, CNKSR3, IKZF4, CCDC138, SMCHD1, NLRC5, IRF8, ECI2, VCPIP1, PARP9, CLIC5, GLRA2, ASCL2, SAMD4A, GLRA3, EEF2K, TRIM22, LONRF1, IL12RB2, ISYNA1, JUP, PROSER2, SOX13, SLC22A4, CCL2, TIMM10, CNTROB, IDO1, RAB11FIP4, BARD1, STUM, PIP4K2A, CACNG3, OAS1, RNLS, HES4, STXBP5, NAPA, NEK1, PCDH8, YWHAQ, HFE, IRF2, MCL1, FNBP1L, TLDC2, FZD5, SEZ6, MTHFD1L, PRPH, ERAP1, PTGS1, LAP3, SEPTIN6, TNIK, PLAAT4, TSPAN17, CYP4V2, YWHAG, EDEM2, TM2D2, CISH, STX6, IL15, IFI35, TXLNA, IQSEC2, FANCC, CADM1, GSTK1, PROS1, ANKRD13C, FNDC9, COPG2, MOV10, IFIT1, PTPN2, CABIN1, JAK2, MVP, DENND11, LARS2, TBX21, PCDH18, KDSR, APOL6, ATP6V1A, GNAQ, PRKG1, FGD6, SBNO2, SLFN5, KCNH1, TRIM21, IFI44L, HK1, GAS1, NCOA7, HLA-A, PATL2, PARP14, ISG15, IFIH1, LIX1, STAT3, GCK, LAYN, ASS1, LY6H, EGLN3, MAFF, MT2A, FYTTD1, SCN9A, KIF1A, PSMB2, SYNJ2BP, ERP27, LGALS14, RCN1, RHBDL3, SPSB1, LRCH2, TNFRSF1A, MCHR2, DGKK, CDH12, BAK1, PRPS2, PSMB9, KPNA5, METAP1, AXIN2, DENND4A, HLA-B, HLA-DRA, B2M, HLA-G, CMPK2, MBP, FBLN5, SLC22A5, ASAP3, KCNJ8, CIRSR, CD274, GADD45B, SEPTIN8, SECTM1, RALB, IFITM3, TRIM56, B4GALT4, RAP1GAP2, BCL2, CDYL2, WWOX, OTUD4, DOCK10, USF1, CMTR1, SCYL3, CEP15, CETP, SORCS1, BATF3, RFX5, CASP7, CD22, BTN2A2, TBC1D2B, CHST1, SEMA5B, SHFL, SNTB2, TCF4, IRF1, SSR1, NFIL3, VAMP1, LRRTM2, PSTPIP2, HM13, ARLN, EDA, CTSA, ZCCHC18

Column: aay9506_Table_S2.xlsx-D30_UU_vs_TU-Gene_name
Caption: aay9506_Table_S2.xlsx
Genes (26): HLA-F, B2M, TAP1, HLA-C, STAT1, HLA-E, TRIM21, MYH8, TRIM25, LMO4, PSMB8, ETV6, KIF4A, BTN3A3, LGALS3BP, HLA-B, COPG2, HFE, TRIM5, GRM3, ZC3HAV1, BTN3A1, LHX6, TNFRSF1A, TAP2, AKAP12

Column: aay9506_Table_S2.xlsx-D30_UU_vs_TT-Gene_name
Caption: aay9506_Table_S2.xlsx
Genes (938): FOXO6, PACSIN1, THEM4, CTBS, CCL25, MID1IP1, SLC43A1, CD74, ELMO1, MAFF, NFIL3, TBC1D4, NETO1, PSMA3, FAM76A, NEK1, AMBN, TP53I11, L3MBTL4, RAB3B, MAT2A, TAP1, NOD1, GNAQ, NPAS3, ITM2B, BBS9, SYBU, JAZF1, IRF8, FNBP1L, ASCL2, PARP14, CHD4, PHLDB1, SAMD9L, STAT3, PON2, MYO9B, KIF26B, CCDC102B, AGPAT1, PLPP7, UBR1, EXTL3, GSTO1, HMGN4, PDE4A, GBP6, CDH11, PKM, MGRN1, SCYL3, HDAC7, KCNJ8, RNF145, LIPT1, RGS14, LHX6, SPNS2, ARHGEF26, FKBP5, PCDH8, EGLN3, PNPO, SLC7A2, CCDC85C, ASAP3, PROSER2, RHOBTB3, CEP170B, AK3, GINS3, DTNBP1, SLC16A7, SLC25A47, AVIL, UBQLNL, SEMA5B, NUCB1, A2M, DHX36, EPSTI1, NPY1R, EPHA6, MXD4, BARD1, TAPBP, TNFAIP1, STARD8, SNX7, PMAIP1, N4BP2L1, IL15RA, USP33, GBP4, FANCL, ZNF619, LRRTM3, SERPINB6, CFLAR, OGFR, DCUN1D2, EID2, SLC22A5, HEG1, NRSN1, TRHDE, PSTPIP2, CDS1, RIPK2, IRF7, FAS, TPGS2, PRPS2, SLC38A3, HMGXB3, HNRNPF, SOAT1, SUSD6, OTUD4, DIMT1, NUDCD1, SMO, TNR, SBK1, MAP4, SHROOM4, SLC6A8, HLA-E, KLF6, CPVL, ITK, CKMT1A, LRRCC1, DACT1, PRUNE2, BATF2, CDYL2, KREMEN1, PARP12, KIF21B, TBX21, TIMELESS, PTPRN, ETV6, BRF1, CD33, LONRF1, TMEM255B, CRP, FBN3, BCO1, NAPA, TRIM21, TNK1, KLHL25, NEGR1, RBFOX3, PLCB3, TGM2, MRC2, GALNT2, MAX, COL11A2, IFIT1, RASGRP3, PSMB2, KDSR, MAL2, USF1, APOL3, SMARCA2, PPA1, DOCK9, SLC4A10, SORCS1, SCLT1, CARD16, PCGF5, CASP7, PLCH1, C18orf32, ACSL3, IFITM3, NSUN3, NLRC5, KHDRBS2, SYT4, SLC15A3, HSPH1, HELB, PSMA4, RMI1, IFIH1, RARS1, SFMBT2, ATP10A, PSME1, RUNX1, ATR, FBLN5, CABIN1, PARP9, IFIT2, HES4, TAFA1, CISH, CXCL10, IPO8, ANKS1A, YWHAG, STAT1, ARF3, PHF11, RSAD2, GABRB3, AFAP1L2, LCP1, MED21, CEP162, VAMP1, CTNNA1, CHRNB1, MAST3, FMN1, PTGER3, HSPA1B, STAT2, RNASEL, PIK3AP1, MOV10, TMEM14A, TRIM5, TTC21B, TEAD4, IFI44, STIM2, APOBEC3G, H6PD, IFT25, PITPNB, IL32, CETP, KIF18A, MX2, TCF4, THOC5, PNPT1, RBM43, HAPLN3, C2orf15, GJD2, CNTFR, NAMPT, HLA-C, PAGR1, PREX1, COL2A1, HERC6, CDCP1, NRG3, GRIK3, UBAP2, RAB27B, GPR39, SOCS3, PPP2R2B, SEPTIN8, ARLN, IGSF1, RBCK1, ARL4D, HLA-DRA, NXPE3, SLC25A25, ANXA10, FGD6, RUFY4, VAMP5, SBNO2, JUP, OR52N4, CFAP74, PSMB8, NRK, RASA2, SOCS1, GPR63, TBC1D32, CCDC74A, CTSO, CEP15, RAPGEF4, KMT5C, SCGN, B4GALT4, ZNF136, KPNA5, PLSCR1, ZNF473, SLC2A3, EPHX2, MOXD1, SLC4A3, GFOD2, COTL1, ASPM, AKNA, VARS1, NAAA, SNX9, TLR3, KIF18B, SIPA1L2, BRD9, ARG2, DTX1, CRISPLD1, MOB3C, LGALS9, NBN, PHYHIP, SMCHD1, SSR1, UBA7, BAZ2A, IGF2BP3, GPR162, TMEM59, ADAMTS6, CNP, KCNA3, ELF1, APOL4, LY6H, TSPAN17, MXD1, SKIC3, PID1, RBMXL1, IFI35, HS3ST2, PMEPA1, ARID5B, GLRA2, HSPA1A, ZNFX1, ALPK1, RAP2B, ETV7, ERP44, TRAFD1, SCN1A, LMO4, OAS1, UBD, RIPK1, TBC1D9, TAPBPL, ZNF618, SECTM1, SP100, FIBCD1, CAST, GEN1, TIMP2, COQ2, ZNF608, DENND11, NXPH3, TMEM106C, WDR45, UBA6, PHACTR1, ZNF181, HK1, NMI, IKZF4, B2M, CIITA, ZNF124, ZC3H7B, RFX5, PAPSS1, RMI2, RTP4, YPEL1, REM2, SELENOI, WDFY1, ATXN7, CALM1, RDX, OR52K1, VIM, RD3, CHST2, GJA3, TMEM50A, ANKRD13C, RIGI, SPATS2L, LRRTM2, KCNB1, KSR1, CXCL9, MYD88, RBM7, FOXP1, ATG16L2, RNASET2, C1R, HELZ2, UBR5, PIK3CD, PLK2, SPTLC3, TCFL5, KIF1A, EIF2AK2, APBA2, SPOCK2, NUB1, YWHAH, FAM241B, APOL2, RAB12, ISYNA1, IFI6, TRERF1, SEPTIN4, CP, TRIM25, ABCC5, LAPTM4B, DGKK, RNF213, TCAF2, LHFPL6, GRIP2, ZDHHC2, SLIT2, C21orf91, HLA-A, AGTRAP, DUSP10, NXT2, WWOX, CHRM3, GFRA2, AFF1, TMEFF2, AGTPBP1, LAMB1, STX17, ADAMTS7, RND1, PPP1R3B, TRIM56, DDX60L, KCNMB2, C19orf12, CYLD, MEST, GCK, PALS1, RAI14, PAQR8, CLMP, DKK2, RHOC, CA11, MROH1, PNCK, IFIT3, SBF2, GRM5, ADAR, BATF3, DENND4A, OR2I1, SHISA5, MITD1, DDX23, REC8, LAYN, LRRC8C, NRG1, TRIM69, C1RL, OLFM3, CHST1, CLEC18B, GLRA3, TNC, ICAM1, NR4A1, FBLIM1, PRKCA, RNF31, SRC, IGSF9B, ZNF804A, GSTK1, MAST1, DGLUCY, WHAMM, IFNAR2, SPTBN2, LAP3, RNF144B, PRRT2, ZBTB18, PLEKHG3, VWC2L, HLA-G, TESK2, ACP2, NUS1, PML, N4BP2L2, ANXA3, BTN3A1, CARD8, CSDC2, PARN, NFIC, APOL1, CTDSP2, TRIL, RBMS1, TRIM26, BCL11A, TM2D2, ZNF438, CTH, ZEB1, LTBP4, EPHA5, PSMB9, YPEL4, PLXNA1, CMC2, FMO5, PEX5L, MDGA1, GBP1, ICE1, WARS1, RBM33, TRIM22, HGF, RAB27A, KCNH1, THSD4, TNFRSF14, STK26, TAFA4, POU3F4, RNF115, WSCD2, SEMA3F, CSRNP2, CREG2, CADM1, ROR2, TRIM14, CYP4V2, SH2B3, UNC5B, RHBDF2, SOWAHA, SYNE1, NR3C2, TAC3, SLC22A4, GLRX, SPRING1, SCARB2, RNLS, ISG15, KIF2A, CXorf38, DGKB, PROS1, PLXNC1, GUCD1, DNAJA1, VSTM2A, LRP2, NKAIN1, TLE2, SEPTIN6, VSIG10, SLCO3A1, NR3C1, SDC3, MCL1, JADE2, GBP3, GRM2, PRKCB, CCBE1, DEK, PSMB10, RALB, EXOC2, SPHKAP, YIPF1, CFI, UBFD1, AKAP12, TMEM158, BMPR1A, FOSL2, MMP25, IL7, SMG1, ABR, CDH12, GRM3, LY6E, PATL2, PDE1B, GBP2, LGALS3BP, SP140L, NKX3-1, ZNF367, GAS2L3, WDR25, BTN2A2, STK24, CCL2, IFITM1, SKIDA1, PARP11, IRF9, IRF1, ADAM9, VCPIP1, PRPH, PLA2G12A, ERAP2, PCDH18, STARD4, DHX58, DHX37, SOX13, STXBP5, SHKBP1, APOL6, SPG11, FERRY3, SEPHS2, MX1, FNDC9, PAOX, TXLNA, TMEM51, SEZ6, SAMD9, DDX60, TRAK1, PCDH7, SEC24D, NRN1, OAS3, PTPN2, PALLD, GADD45G, ELF2, CCSAP, SAMD4A, CAPN5, SLFN11, SLC12A7, STRIP2, ACO1, RCN1, PRICKLE1, CMPK2, ERO1B, RAB11FIP4, BTN3A3, PTPRU, TMEM229B, OSBP2, CREBRF, FBXO6, SORCS3, FYTTD1, EFR3A, CIRSR, TMEM185B, SCN9A, VCAM1, KCNN3, DAB2IP, TACC1, ZNF286A, PANX1, WDR86, IFIT5, GMPS, TMEM200C, ADAMTS5, KCNIP2, GADD45B, BRINP1, KPNA1, MBP, KCNIP4, CLEC18A, ZCCHC18, ZNF620, NTPCR, SLC35F1, AKR1C2, TTLL12, USP18, TMEM98, PTPDC1, APOBEC3B, LGALS14, AK4, OPTN, ZC3HAV1, UNC5C, FASTKD2, CLEC2B, TRIM44, TRAF5, CKMT1B, CCND2, TSPAN11, ST6GAL1, EML1, SSBP4, TEP1, AXIN2, NSMCE4A, CCDC194, NGB, RRM2B, SH3BGRL, IL15, SYNJ2BP, BMP5, PPP1R1A, TAP2, CALCOCO2, PARP10, HFE, PDE3A, MVP, STAMBPL1, CDH18, UPF3B, ZBTB14, BTN3A2, CD274, PRIMA1, PPFIBP1, DRAM1, MAST2, TENT5C, CXCL11, HLA-B, ASGR1, IFI16, SEMA4G, VPS37C, CLEC18C, C2CD2, CRTC1, LRCH2, SLC44A1, H4C8, ERAP1, ST6GAL2, SMTNL1, PITPNC1, IFI27, MASP1, TBC1D2B, INAVA, GBP5, IQSEC2, TMEM145, PIK3R1, NCOA7, ATXN1, IL23A, ERP27, SAMHD1, GLS, CSMD2, CSAG1, HINFP, LARS2, PLAAT3, ME2, CD47, SMC1A, LZTS1, XAF1, IFI44L, C2CD4C, ATAD2, IRF2, MRGBP, CAMK2D, PARD3, COPG2, UBE2L6, PCDHGA10, SEMA3D, SLC17A8, TNFRSF1A, FAM111A, SNTG1, SERTAD1, SLC18B1, HEXD, FZD5, CSF1, MTHFD1L, LIX1, FLT4, PSME2, CDC25B, BBX, GTPBP1, KBTBD8, LANCL2, C5orf15, PLAAT4, SPSB1, NT5DC2, ECHS1, WSB2, FGF14, ZMIZ2, EPHB3, LSAMP, PPM1H, ART3, MT2A, SLFN5, HERC5, JAK2, ZFTA, PLEKHA2, ADGRF3, STK36, PXDC1, TDRD7, STUM, HLA-F, BST2, PARP4, CPEB2, GALNTL6, SLC35F6, ATXN7L2, IL6ST, IL12RB2, IL10RB, TIFA, FERMT2, BTN2A1, RIBC1, RASGEF1B, CHURC1, IFNLR1, ALPK2, KALRN, STX3, RAP1GAP2, FAM110C, PSMB3, OSGIN2, APOBEC3F, MAZ, ASCC3, CPSF2, HSD17B10, HLA-DOB, SHFL, PSRC1, RCOR2, FMR1, DLGAP4, IL18BP, APOBEC3D, NCOA2, HSPA8, TMEM260, STK32A, SERPING1, ADORA1, TIMM10, CACHD1, DTX3L, GBX1, IFNAR1, ATP10D, DNPEP, RIN3, CCNL1, KIF4A, LUC7L, COL3A1, SP110, SOCS2, GABRA3, WDR12, CLC, NKX6-1, NDUFA9, LPL, CACNA1G, NIPSNAP3A, ZNF267, TUSC3, PRRG4, SERTAD3, GNB4, IGDCC3, IDO1, UBE4B, EHMT2, DOCK10, PTGS1, SFRP1, SLC37A4
